Paper: PMC6984821 (part 1 of 2)
Source: Rummagene, which extracts columns of genes from supplementary tables. Genes are given as human symbols even where the study used another organism, and not in the table's order.

Column: elife-53003-supp2.xlsx-S2-Supplementary_file_2_Normalized_iTRAQ_phosphoproteomic_profiles_of_changes_in_phosphopetides_upon_suppression_of_PP2A_Cα_Aα_B56γ_or_SV40ST_expression
Caption: Normalized iTRAQ phosphoproteomic profiles of changes in phosphopetides upon suppression of PP2A Cα, Aα, B56γ or SV40ST expression
Genes (2449): CNKSR3, TOMM34, ZDHHC20, AP2M1, NCOA3, TALDO1, RGL2, MTMR3, ADAM9, UACA, ESCO2, RANBP2, TRIO, SLC39A14, TGFBR2, TAF3, PBK, PEAR1, SHC3, NET1, RPS6KA3, TBC1D5, PPIG, MAPRE3, DOCK9, ASAP2, WASHC2A, BRCA1, MCM7, TCF20, PELP1, ENSA, EIF4G1, ATL1, WDR62, DKC1, WDR20, EXTL3, ZNF639, GAB2, ZC3HAV1, PCBP1, SUPT5H, YBX1, BRD1, STXBP1, USP32, TAOK1, ARFGAP2, WASHC2C, TP53, PLPP6, PLEKHA7, PSEN1, PTOV1, SLC9A1, PSMF1, BACC1, LCOR, MYADM, BMS1, EFHD2, FOXK1, NHSL1, SLC12A2, KIF20A, PROSER2, RRP8, HNRNPM, EPS8, PNPLA6, SIPA1, CXorf38, DLG5, EXOC1, CARS1, ELOA, ZNF358, ATP2A2, SPHK2, PQBP1, RASSF1, ARHGAP29, TNS2, VAV2, DSE, CLIP2, RAD18, BMP2K, KHSRP, YOD1, MCC, NOP2, MFGE8, VPS50, FAM20C, RPLP1, BAZ2A, ARHGAP1, STAMBPL1, GPBP1L1, RPL19, RRBP1, ARHGAP11A, RELB, ATG2B, PEX19, ITPR3, PEX14, FZD6, PWWP2A, RBM27, ACACA, MARCKSL1, MSL3, GIGYF1, ADCY6, MKI67, RIN2, ARHGEF17, CRIP2, DDA1, ZBED6, ZNF135, NASP, STAC, STX1A, ZCCHC7, MTMR9, RGPD3, PNISR, ARHGAP17, MORF4L2, PCBP2, SH2D3A, GRSF1, GIPC1, FKBP3, SIRT1, WDR33, DLC1, PHF13, ASMTL, PTS, FARP1, SMCR8, AHNAK, GSK3B, ZNF687, DYNC1LI2, DCTPP1, DENND1A, RRAS2, ZNF592, ZNF608, PRKCE, TIAM1, TAF6L, SVIL, KIF13A, CCT6A, NHERF1, USP47, TNRC6A, COPA, VPS51, INCENP, PHLDA2, KRT8, PKP4, CLK1, SCAMP4, HNRNPH1, TRIM28, RHBDF1, SHARPIN, CAP2, ARHGEF1, NBN, ARHGAP42, CAPRIN2, NGEF, SH3KBP1, MDC1, PTPN1, CDCA8, KDM5C, THSD1, DOK1, HSPB6, GFPT1, RBM4B, ARHGAP18, ZC3H14, RAC1, MGA, JAM3, SUN1, SUPT6H, ATG16L1, CENPB, ALS2, CCNK, CPSF7, NRBP1, PTDSS2, MAVS, PTMA, RRP36, FEN1, HNRNPAB, PYGO2, CNOT12, AKAP5, PGK1, UBAP1, RBM15, APBB2, GRB10, RELL1, MICALL2, GIGYF2, ATG9A, MAP7D1, KPNA4, TFPT, LPP, SNX12, PCM1, IRS1, RBM34, NEURL4, ZNF106, FLYWCH2, RPS6KB1, BRAP, HNRNPR, ATG4B, SIX4, CSNK1E, RALY, GJA1, RIOK2, DEPDC1, MCOLN1, UCHL3, AKAP10, AMOTL2, SETX, EVA1A, UBA6, DAB2, SEC16A, H2AC18, TANC1, CASKIN2, RAB2A, USP19, RBL1, SPECC1L, SORT1, CDK1, RBMXL1, UHRF2, CCDC9B, PXN, ZKSCAN1, WBP11, DNAJC19, RPL18A, TRIM47, SATB2, ZNF777, ITPRID2, KIF21B, EIF5B, GPS1, KIF2A, HMGCS1, PSMA5, EIF2AK3, BACH2, INTS1, FBXW8, SEMA4B, EIF3C, NDE1, ODF2, RBMXL2, LCK, AMPD2, EHD4, PIK3C2A, ETS1, TXLNA, DCP1A, WDR43, RNPS1, OGFR, PIP5K1A, NHSL3, RPL23A, CPNE7, ZFYVE21, CHCHD3, EIF4ENIF1, SRSF6, ROBO1, EXOC2, ESYT1, MED1, CEP350, MELK, MEF2A, FLII, CYLD, DDX39A, CLN3, PUS1, NANS, PANK2, NFRKB, BRAT1, CBX4, ZSWIM8, TFAP4, PTPRJ, IGF2BP1, RSRC1, ARHGEF18, ZBED4, PAK4, LYSMD2, MVB12A, CACNB3, SYAP1, SMC5, NACA, EPS8L2, ARGLU1, SRCAP, NCAPD3, MYO1E, SH3BP5L, PDLIM2, C1orf35, PICALM, ADGRL2, INAVA, STK17A, NPM1, MSANTD2, MPRIP, ELK3, TACC1, ZC3H18, USP20, RECQL4, NDRG3, NCAPH, KDM2B, MAP4K4, OPTN, ANKIB1, PTPN14, MICAL1, ARAF, NPAS2, GTF3C2, TRIOBP, NUP98, LUC7L2, CCT2, DDX10, CAMSAP1, HSPD1, SCAF1, MAP2K1, CCM2, LMOD1, FCHO2, PAPOLA, TCOF1, PARN, GMDS, ALKBH5, ARHGAP32, PDLIM5, HUWE1, FAM110A, GPALPP1, MAP3K2, KRI1, RALGAPB, GOLGA2, RPS3A, ZC3HC1, EHBP1, SLC4A7, ASAP1, KDM3A, KPNA2, AGAP1, PRKD3, FASN, MAD1L1, ABI1, GZF1, RBBP8, AMOTL1, UBA2, IMPDH2, CDK7, ZNRF2, FSCN1, LARP1B, ENO1, SH3PXD2B, LYSMD3, CBARP, GEM, TAF12, MAST3, IRF2BP2, NUP93, BARD1, DIP2C, EIF4EBP1, THOC2, USP7, KIF20B, RBSN, EPS15L1, MACF1, MOCS3, UBE4B, UBAP2L, MAP7D3, GRK2, PRC1, ARPP19, PRKD1, HIRIP3, CLIP4, SRRT, H1-2, FAM133B, ATG13, ARFGAP1, URI1, XRCC4, FHOD1, TPM4, H2BC15, PDE3A, SHCBP1, PRRT3, TOP1, TAX1BP1, H1-3, U2AF2, EVL, HNRNPU, RNF31, SRP72, MORC2, EPN1, FTSJ1, HNRNPF, PCDHGB1, TBC1D15, STRN3, PSMA4, CDC20, SEC22B, TMEM201, BUD23, CENPC, WAC, NECAP2, SRSF7, MED14, WARS1, SDC2, RPS27, WWC2, YWHAB, DMWD, EPS15, SF3B2, AKT2, NUMB, GLIPR2, FAM120A, PPP1R13L, PIK3C3, CTNNA1, PGM2, MTX3, EIF5, PPHLN1, AKNA, PTPN12, PGRMC2, ANXA2, SPAG9, RPA1, WDR55, TFE3, EHBP1L1, MEAK7, NEDD4, BRD3, PPP1R2B, NUP214, PHF12, CTU2, CBFB, ARHGEF10, DYRK1A, CSDE1, MARK3, FER, DDX46, EMSY, LMNB1, OSBPL3, PRR14L, SPEG, LAS1L, APLP2, BCR, NAV1, LRBA, EEF1D, PPP1CA, ARFGEF3, FUBP1, SUGT1, ACTG1, SSB, LARP7, ATG14, ING5, ARHGEF2, DCAF5, CCNY, F2RL1, EIF2A, HIVEP3, IFI16, CDC42BPB, GPR161, ZC3H12A, CIT, ACTN1, MED26, CRTC2, WDR44, SYNCRIP, TPMT, NFATC2IP, UPF1, ATRX, SUPT16H, EML3, TOX4, DLGAP5, ZNF652, SH3BP4, CSTF3, MRTFA, GAPDH, USP24, RAD50, STT3B, ARHGAP22, TNFAIP3, PSMD4, ZNF655, PNPO, SH3BP2, SPRY4, VEPH1, TTC33, PKD2, RPL4, EIF3K, XRN2, PDCD5, NIPBL, CSNK1D, TICRR, UBXN7, MAP3K1, MYO9A, DOCK4, GIT1, PSD3, GPRIN1, CCNL2, FLNB, PDCD4, MAP3K11, TJP2, RAVER1, RBM3, CNNM4, CDK5RAP2, PTPRU, GFPT2, H1-1, MAPKAP1, CERT1, HDLBP, ACTB, SARNP, VRK3, LTV1, CDCA5, NCKAP5L, GPN1, RPS11, CDC5L, NKAP, MAPK1, PRAG1, PABPC3, FILIP1L, ANTXR1, BASP1, GIT2, TPBG, SNAP23, NEK1, MRC2, TPR, MARCKS, EIF2S2, RUFY1, BOD1L1, MOB1A, PPP1CB, MTA2, VPS13A, CAD, HIC1, SGTA, MICALL1, ADSS1, PRKCA, SACS, WDR75, MTCL2, GINS2, NUP50, WIPF2, SMARCA5, HPS5, NOL8, SORBS3, PHIP, SENP1, ENO2, SF3B1, TGFBI, EPB41L2, EEF1G, C9orf78, KLC4, WASF2, NOP58, MSL2, N4BP1, PATL1, NFATC3, RUSC2, KANK1, ITGB3, PRKCD, HJURP, NCKIPSD, SRSF8, EFR3A, PCDHGC3, KIAA1549L, PGM2L1, HSPA8, KANSL1, TNRC18, ARHGEF28, EGFR, CHD7, OSTM1, ATN1, ASPM, CHST7, RCC1, FHOD3, NUP88, TELO2, GLI4, RPGR, ARPP21, ARID1B, DDX20, MYPOP, RPL23, SLX4, STAT3, C2CD3, ZC3H11A, BCL2L13, PER2, SDAD1, EEF2K, RAB23, SF1, SMG9, TRIM56, MTFR1L, AAK1, CKAP2L, PDAP1, LIMA1, SH3GL1, FNBP1L, THOC5, CDKN2A, TPX2, BAD, COPE, HDGFL2, RUNX1, SAMD4A, SAFB, YRDC, STIM2, RALGAPA2, AMIGO2, PTPDC1, LATS2, ZFAND5, ESS2, LMO7, BAIAP2L2, SLC49A4, FRMD4A, DDB2, RANBP3, HDAC9, RAMAC, CENPL, GAS2L1, CBLB, IQGAP1, INTS3, USP6NL, RBM12B, LLGL1, BAZ1A, BCAS3, JUN, IFT81, SNX2, CAST, NRDC, PEA15, NOP16, SND1, DDX55, RAI14, SLX4IP, ITSN1, TAGLN, NUP133, ZDHHC8, TUBA1B, CCDC137, CBL, USP16, SRSF9, EP400, HNRNPL, NOLC1, BNC1, R3HDM1, PTK2, STX10, CA13, ARHGAP31, ZRSR2, FNBP4, PIK3R2, VCAN, HTATSF1, MSH6, RBM15B, RASGRF2, POU2F1, HAUS6, PLEC, PRPF3, XRCC1, PEG10, NRK, XPR1, NRIP1, PHF2, TRPS1, ZBTB44, STRIP1, DSP, PTPRA, ICAM1, PCNT, KDM5B, PRKRA, MYBL1, ARMCX3, DSG2, PSMD2, CUL4A, ARF4, RPS6KA1, MGRN1, RPL31, SHROOM3, DISP2, APC, DCK, TMEM169, TRERF1, SNX29, HRH1, PCNP, MTMR2, RPRD2, BCL9, BCLAF3, TNIP1, PHF3, RBM6, RNASEH2A, COIL, H1-4, RIF1, POLR2M, YWHAZ, SLC14A1, TAGLN3, STK39, PHF10, PRKAR1A, SPTBN1, CENPF, CYFIP1, PUM1, PSIP1, SLC4A2, SPECC1, ICE1, RPL34, AFAP1, LRRC41, TRA2A, PACS1, SAMD1, DBN1, STK11IP, FAF1, PLXNA1, STOML2, BCL11A, RAI1, DIP2A, MYC, MTCL1, ITPRIPL2, ARHGAP24, AMFR, GLCE, LMNB2, TMEM40, NEDD4L, SP100, LAMC1, HDAC7, ZC3H12C, RIN1, UBR4, ASXL2, PAK2, NHS, STK10, TOR4A, TNS1, PGRMC1, BCL2L12, RMI1, PRKACB, PHLDB2, TBXA2R, CEP85L, PPP6R2, ELAC2, CCDC86, ADCY9, R3HCC1, PPP1R12C, PLXNA4, YWHAG, CABLES1, NPR2, CAPN2, PPP1R12A, SLC1A1, MATR3, PNKP, KCTD12, DICER1, TESK1, GPBP1, NEK9, PSMD1, VCL, ALDOA, LSM11, FARSA, PDZD8, TK1, TUBGCP3, LUZP1, TUBA4A, BCL10, GRIP1, SMG6, ETV3, PI4KA, MYO1C, TMCC3, GSTCD, MCRS1, MARK2, ITGB8, EGLN1, SLC38A10, UBR5, PIMREG, SEC24D, EHD1, COPS7A, VGLL4, FNBP1, TYK2, DFFA, HSP90AB1, NCOR1, NPHP3, JADE3, TBC1D2, RNF19A, SDE2, SH2D4A, YWHAQ, FAM171A1, EVC, CTNND1, SNX16, EPB41, LRCH3, CSPP1, POP1, RRM2, NF1, FOSL2, PRR5L, SNRK, SNX33, ARHGAP35, MAP3K3, MAST2, SIPA1L3, PGM1, DHX29, HACD3, PARG, PPIA, NCOA1, CAVIN3, FAM53C, ANP32B, NSD3, DCAF6, PPP1R35, ANTXR2, MXRA7, MIER1, AATF, JUND, KANSL1L, LIFR, COG7, PRP4K, MCRIP1, MMP14, PLIN5, ZNF516, DAXX, IQCN, YLPM1, BAHD1, STIM1, CCDC92, LEMD3, SREK1, NFIL3, NUP153, MICAL3, PSMA3, FHIP1B, KIF1B, RIPOR1, ATXN2L, CSNK1G3, WDR7, DSN1, SMARCC2, HELZ, SHC1, HDAC2, BOLA1, UBTD1, NUP155, WNK4, NELFE, DIP2B, PRRC2B, SRSF2, LARP6, DUSP8, TBC1D10A, USP14, STAT1, NDEL1, ELFN2, FANCI, PNN, PLXNB1, SMAP2, PBXIP1, RALGPS2, MOCOS, CCNL1, SNX9, FNDC3B, LUC7L, ANAPC1, METTL2B, FMNL2, RAB1A, EIF4EBP2, COBLL1, PAGR1, SNIP1, HIRA, CBX3, SACK1H, MIGA2, EPB41L1, HNRNPUL1, PKN1, CACNA1A, USF2, ZBTB7A, CDK12, SYNM, SBF1, PDPK1, CAMK1, SRSF4, TTLL12, BCAR3, KRT72, NUMA1, JPT1, DDI2, MAGED2, H1-5, DNTTIP1, ZNF579, ASPSCR1, ETV6, NSMCE3, PPFIA1, ITSN2, NUFIP2, FOXO3, CAPZB, AJUBA, FYTTD1, DNER, PHC3, HMGN1, EMD, KAZN, MINK1, MED24, OXR1, PLEKHN1, RPS9, ILF3, GASK1B, AKIRIN2, ILRUN, HSPA12A, SKP1, EIF6, TXLNG, HECTD1, STK25, STMN1, PDHA1, RBIS, PRKAB2, LARP4, MLF1, DDX54, MAP1S, SSBP4, SLU7, PABIR1, NFIC, RAB11FIP5, BRF1, SYNRG, RP2, USP42, METTL3, STIP1, ADD3, ACAP2, TSC1, ARPC5L, LIMCH1, ZNF318, F2R, XRCC6, PTDSS1, TRIM38, RBM5, CEP89, TSC22D4, RBM25, ARHGEF26, SAFB2, KIAA1217, TPI1, PLA2G4A, KANK2, RPLP2, PREX1, PLEKHM3, KLF3, CDK11B, CTR9, PLCG1, TFRC, CD44, RPL13, ANKRD13D, SORBS2, TEP1, NIBAN2, GLYR1, SLC35H1, ZMYND8, FYCO1, CASC3, PRRC2A, UBAP2, BAG6, CDH6, PFDN4, CENPO, TTK, KIF26B, MAST4, GGA3, USP39, REEP4, DDX3X, GPSM1, MAPRE1, KIAA0930, TAF6, TLE4, GPR176, MTDH, SNTB2, ETFA, CHAF1A, OSBPL11, RASSF8, MAPK6, HOOK3, SRSF3, APEH, SNTB1, TOMM20, SLC43A2, C1orf226, G3BP1, ZNF280C, PGAM4, SMARCA1, SERPINH1, NOM1, PLCB3, RRP1B, GULP1, PI4K2A, TACC2, AEBP2, DAB2IP, VCPIP1, ASH1L, EXOC8, BLTP1, RPRD1B, ARHGEF5, PCDH7, USP43, SGO1, SPNS1, SAAL1, SPRED1, TOP2A, HSPA5, ANKRD11, INVS, AHDC1, WDCP, HPS4, LRWD1, GTF3C1, NBAS, MSL1, PPP1R10, OTUD4, STARD3NL, SMN1, ITGA6, IVNS1ABP, PPP1R18, SHKBP1, PLIN3, WDR77, ZNF148, CLK3, SLC12A4, CEP170, ARHGAP27, ACLY, CDCA3, EDC3, SRSF11, SRF, WDR11, TEX2, SEC61B, RFX1, LIMD1, EBAG9, KLC2, TRAFD1, RAF1, ESYT2, SQSTM1, RBL2, SPIRE1, TMEM184B, ANKS3, IRS2, CCDC6, SCEL, PDHA2, S1PR3, MASTL, SYNPO, SURF2, GNL3L, SET, PDK3, ABCC1, CKAP4, DCBLD2, ADAT1, LPIN1, PSRC1, NCAPD2, DBNL, CDK11A, SMNDC1, TNIK, MSN, PLPBP, TMX1, EHMT2, CCT8, RPL15, NR2C2, SEC62, ZNF532, ZZEF1, BET1, MCM2, ITPKB, GGNBP2, EXOSC9, MFAP1, DSTN, DENND4C, THOC1, SNW1, WNK1, LARP1, CTPS1, SLC38A1, AKAP12, SSH3, KHDRBS1, ALG3, CCNYL1, ZEB1, SLC4A4, UFD1, ATF7IP, CREB1, SCARF2, RFX7, SSH2, HSPA1A, TUSC2, DCAF1, KIF13B, FAM111A, CCDC88A, UBQLN1, ATP13A3, SPRY2, PURA, BRWD1, ATXN2, PHETA1, CDC6, FGD1, POLR2A, PABIR2, PABPC4, FTSJ3, NFIX, MTMR12, CNOT2, CUX1, PRKD2, ABCF1, CTTNBP2NL, NADK, ANKLE2, DPF2, PTPN21, RCC2, SNRNP200, SRPK3, AHCTF1, YAP1, MPHOSPH8, RPL35, SPEN, NCOA2, STRIP2, SPAG1, TEPSIN, CLTC, SDCCAG8, CAV1, DYRK2, LYST, KIF21A, GPATCH8, KLHL22, RIOK1, ZFC3H1, USP36, RAPH1, DOCK10, CCDC14, CDK3, CEMIP2, PEBP1, ZFHX3, AHNAK2, PRICKLE1, UCKL1, TPD52L2, MCMBP, WEE1, TIMM50, AKAP13, RIPK2, DDX39B, BORCS6, SCAF11, UBR1, SMCHD1, HTT, HELZ2, HCFC1, CSRP1, WRAP53, DGCR8, DDX17, TMEM131, POLDIP3, RPAIN, PANK4, RUNX1T1, ULK1, JMJD1C, OBSL1, SYNJ2, OTUD7B, RPS14, PABPN1, ARHGEF16, DNMT3A, LBR, NRXN3, RPS3, ATXN1, PHF6, HNRNPD, FLNA, CCDC8, TOR1AIP1, ERBIN, MTX1, CDC42EP2, MZT2B, MAP2K2, TERF2IP, CEP135, ZNF395, ERCC6, TOP2B, KSR1, GTF2I, LARP4B, BRPF3, SCARF1, CLMP, CDC23, EDC4, RBMX, PLEKHG4, JUP, PLEKHG5, TSLIG2, CCDC88C, SNRNP70, NES, HNRNPA3, MNAT1, RBM23, KAT7, ACTL6A, CCDC82, BUB1B, LIG1, DMTN, HNRNPA2B1, RPL12, INTS12, SHB, RAB3GAP2, FNDC3A, IQSEC1, CHAMP1, HNRNPA1, EPB41L3, DDX5, MECP2, ZFHX4, WAPL, RBMX2, ANKS1A, RABL6, HBS1L, HECW2, PTGFRN, UBA1, PDE8A, YY1, SIPA1L2, CTDP1, MYH9, ECT2, CHSY1, LAMTOR1, KDM1A, RTN4, NDC1, PARVA, FOXJ1, NUCLEOLIN, NUF2, SON, NAP1L1, TRA2B, BICD2, NSD2, SFSWAP, RNF2, ZC3H13, PPP1R14A, RETREG3, ATF7, ARHGEF11, TGFB1I1, RABEP2, NOP56, PAICS, APPL1, CENPN, SCRIB, NIFK, TJAP1, KNL1, TMEM163, SUV39H1, PARP10, P3H3, ARFGEF2, CDK13, ZNF428, NDC80, ACTN4, RBM14, ABLIM1, MCM4, AKAP1, PHLDB1, SENP3, PALLD, BAG2, SLC1A5, ZNF740, RGS12, CORO7, TRMT112, MIEF1, RETREG2, UNK, YEATS2, PRKAR2A, EXO1, CDC42EP1, CCZ1B, PRICKLE2, FKBP1A, CHD1L, CDC25C, ZDHHC5, PKN2, EXOC7, PLEKHA4, NCOA5, PLEKHG2, NAB2, SNX3, GNL1, PKM, UGP2, MTMR10, MADD, USP10, MYH10, PRRC2C, CD99, VAMP4, ANKHD1, CDK9, IRF2BPL, CHD1, FGD6, DLGAP4, ARCN1, MAP3K7, CYBRD1, MAP3K4, PRKCI, PLEKHA6, LIN52, MYLK, RAB8A, PLA2G3, RACGAP1, NEK7, ELAVL1, CAPN15, PEX5L, TLN1, GNG12, MTFR1, TANC2, ZNF362, TTC7A, CTNNA2, TERF2, CENPT, TINF2, DNMT1, BNC2, CLSPN, ARHGAP21, TMX2, CHD4, ZFYVE16, RELCH, LDHA, PACSIN3, WDR4, DUT, LDHB, EIF4G2, ABRAXAS1, NAGK, CLASP1, NCAPG, EPHA2, ZMYM4, AJM1, BIRC6, ASH2L, ERGIC2, DNM1L, VPS4A, CMTM4, TPM2, CLCC1, DDX23, PUM2, EIF3A, KIF1C, STK11, TTN, AP1S1, TASOR2, DVL3, CCDC9, PCF11, ZDHHC14, REEP3, SYNJ1, AIFM1, FMN2, NT5C, H2AX, MCM6, TPM3, TMPO, SLC20A1, ABL2, VCP, SPICE1, RPP40, PLEKHM1, HMG20A, NMT2, EIF2B4, ALPK3, CTNNB1, PAK1, BICC1, OFD1, IL6ST, POLR1D, KLF13, KIF2C, RFFL, U2SURP, IQGAP3, RBM10, ZFP91, TOM1, UBE2J1, LRP6, CDCA7L, SERBP1, EIF4H, NUCKS1, DCDC2, SAMD4B, EEF2, RIC8A, ZNF827, SEPTIN7, IWS1, ARHGEF40, NUP205, TCF12, ARVCF, CCDC102A, ARHGAP23, RPS6KC1, TOB1, PRR12, DPYSL3, SEPTIN9, TLK1, SH3BP1, RTKN, RBM17, YAF2, APIP, PDS5B, LRFN4, MAP2, ZFYVE19, OSBPL5, NEXN, PRDM2, RBM39, MEF2D, PARP4, CLASRP, SMARCC1, CGNL1, PLEKHA5, EPRS1, SMC4, TBX3, GALNT7, CAMSAP2, SLC35F2, ISCU, MLF2, SYTL4, AKIRIN1, FLRT1, CCDC61, NAV3, KRT18, HSPB1, ANKRD26, PCYT1A, PTGES3, EMC2, GON4L, LASP1, RPL14, TOPBP1, SMG1, DLG1, NAB1, SPTAN1, HDAC1, SRSF10, TP53RK, NSUN5, CUL7, TRIP11, BRAF, TBC1D2B, ZNHIT6, BRIP1, ATP2B1, ABL1, PLEKHA1, PML, SLBP, PRPF38A, SPP1, WASL, HYCC1, PTPN13, WDR13, DDX21, PRKAA1, SLC16A3, PPIL2, BAG3, PAX8, FKBP15, PPFIBP1, PLXNB2, ARHGEF7, EIF2B5, FLNC, CLEC16A, ROCK1, DHCR7, RUNX2, MYO18A, SCAF4, RAB11FIP1, ZC3H4, TNFRSF10D, FAM91A1, ATAD5, PRR11, CENPA, PPP1R3D, TGOLN2, ZFP36L1, RPUSD2, TMCC1, ERRFI1, CHAF1B, KRT19, SDF4, CD2AP, PDLIM4, WNK2, ANXA5, DNAJC5, WFS1, PSMC6, KCNQ4, LCA5, MTRR, KIF11, SLC26A6, FAM110B, SNAPIN, PLEK2, MAB21L4, PA2G4, SPINDOC, SUB1, AKTIP, RPTOR, CDC16, LSM12, FRYL, NF2, SH2B3, BCL9L, PTTG2, SUCO, PSMD11, BORA, ARK2N, GNS, SAP130, TLE3, CAMK2D, TOMM70, POLD3, VDAC1, CDAN1, TONSL, FAAP20, SETD1B, BCLAF1, CNN3, FXR2, USP8, RNF20, BAIAP2, NSUN2, HMGA2, AFDN, PCNX3, ATP13A1, KLC1, CHEK2, DENR, MINDY1, RB1CC1, MACROH2A1, CFL1, UBN2, HSPH1, MTSS2, GPR39, HOXB6, CEP170B, EZH2, TTYH3, SLAIN2, CCSAP, CEP43, RBBP6, SRRM2, MLLT10, KRT17, DAPK2, ARFGAP3, BAZ1B, CAP1, PGM3, LIG3, TRMT1, CUL4B, PTPRM, GPATCH2L, ARHGAP39, TBC1D4, IFT54, PHACTR4, ANKZF1, ERCC6L, HNRNPK, ADAR, ZNF217, SRI, WIPI2, LSM14A, NKRF, ADAM10, DIDO1, MYBBP1A, UIMC1, RPL24, HASPIN, USP1, ACSS2, NFX1, HERC1, MLPH, ACIN1, ZCCHC8, KNOP1, TMEM245, ANXA6, AFF1, CDKL5, ARID4B, NRG1, SLC35B2, WDR26, AHSG, RALGAPA1, SHROOM1, POGZ, ADD1, FAM114A1, CEP192, SYNE2, PI4KB, THRAP3, SMG8, UTRN, LIN9, YWHAE, CDC42BPA, MAPK8IP3, DMAP1, MAP3K20, UBE2O, MT2A, RAB12, RICTOR, RSRC2, SYNC, ABCB1, IGF2R, CCNT2, STUB1, IRF2BP1, SOS1, APBB1IP, MLLT6, LRCH1, PFKFB3, MYL9, ZYX, AKAP11, RPL27A, CIZ1, RAD23B, TSC2, NEO1, HNRNPLL, RSL1D1, NOTCH2, TTC7B, HIVEP1, PDZD2, ZNF460, TRIP12, FUBP3, TENM4, NAP1L4, TUBB, KMT2A, NUP35, PALM2AKAP2, NONO, HIPK2, SELENON, ZZZ3, FIP1L1, PAXX, ZFR, RPL29, AP3B1, DYNC1H1, GTF2F1, NCOA6, CHMP7, BPTF, FGFR4, CDR2L, CDC42EP4, SNX17, PLEKHA2, RREB1, SURF6, HEXIM2, UHRF1, SH3PXD2A, PPIP5K2, MEX3D, RSF1, NMT1, OCIAD1, L3MBTL3, CWC22, OTUD5, WIZ, STARD13, CCNH, C1orf198, TACC3, ABI2, DOT1L, HP1BP3, GPRC5A, DCP1B, DOCK7, JMY, TET2, NUCB1, TFPI2, NCAPH2, ANLN, KCTD3, TP53BP1, OXSR1, TP53BP2, API5, CARMIL1, HMGA1, LATS1, COL19A1, CAMK2G, F11R, CARHSP1, PLEKHO1, STX7, PARD3, CRTC3, PAK1IP1, NUP107, CHERP, MYCBP2, ACTR10, INO80E, NKTR, KIF23, KIF4A, OSBP, EZR, TASOR, GOSR1, PRPF40A, POLR1G, TIMELESS, INO80B, SRGAP1, RAB7A, LMNA, FOXP4, CLASP2, BBX, TANK, PDS5A, MPZL1, PDCD11, ZBTB21, AP1M1, BAHCC1, PPA2, SPRED2, H3C1, CTDSPL2, CCNB2, RAD54L2, SACK1G, ANP32A, BIN1, ANXA1, JCAD, ZNF618, MYO5A, PFKP, EIF4A3, LRRFIP1, ZNF638, CABLES2, KDM1B, TBC1D22B, RBM12, RGS3, SFPQ, RFLNB, DHX38, MTMR4, SLC35F6, UMPS, MYOF, CBX6, MIS18BP1, MIA2, RGPD2, GATAD2B, MBP, YTHDC1, PGM5, GTSE1, RPS6, BCL3, ANKRD12, RCHY1, AFF3, USP25, USP4, ZNF775, NME2, NEK4, CHMP2B, AKT1S1, G3BP2, WRNIP1, ETV5, POLDIP2, CPSF4, TBC1D10B, PHACTR2, PDLIM7, KIDINS220, RMDN3, PRPF38B, CAVIN1, CHD8, BCKDK, COPRS, AAAS, PGAM1, GDI2, SRRM1, GLCCI1, SKIC2, HAPSTR1, DPYSL2, PRPH, SHTN1, MTMR6, MIA3, RPS6KA4, OGA, SIPA1L1, LENG8, PRPSAP1, CEP250, WDR70, GSS, BUD13, MICAL2, GAPVD1, MAPKBP1, DOCK5, ZNRF1, C2CD5, CNPY2, GOLM2, RAPGEF6, RPS19BP1, SOWAHC, CD2BP2, METTL22, KDM5A, FAM76B, KAT6A, KDM2A, ZRANB2, SPATS2L, NSFL1C, MAP4K5, PRKDC, ZNF692, GLI2, NOL10, BRD8, PPP3CC, PNPLA2, LHX1, PIAS1, CPEB4, ANAPC2, SSH1, MEA1, KTN1, SGPP1, LIMK1, PTBP1, FMNL3, MAP4, MLLT1, TMEM237, SH3RF1, TGS1, DNMBP, ZNF185, MARF1, IGF2BP3, CIC, GOLGA4, SRSF1, FRMD6, DIAPH3, H4C1, FXR1, SIRT6, CANX, ITGA4, GLB1L2, LRRFIP2, CDCA2, PDLIM1, SLTM, PYCR2, MIOS, FOXC2, STK24, MIDEAS, VDAC2, TMEM200A, SLCO4A1, PHF20, DHX57, TOPORS, ABLIM3, EPPK1, DMXL2, VIM, R3HDM2, EIF4G3, PHRF1, TJP1, MAPK3, ZMYM3, ERF, ERC1, PPP4R3A, MDH1, AFF4, NOAZFP, C2CD2L, PPIP5K1, MAPK8, ZNF768, ELL, CDK17, PPP6R3, ZNF609, DENND4B, TEX10, NCOR2, REPS1, HDGF, NIBAN1, NAA30, DNAJB6, PFKFB2, DENND1B, CREBBP, DYNC1LI1, NIN, PEAK1, SLC22A17, ANKRD17, NUP188, UTP14A, MCM9, MYO9B, CTTN, RANBP1, LEMD2, LIMD2, SPAG7, RB1, WWTR1, KDM3B, TRIP10, AMMECR1L, SAV1, NAA15, HSP90AA1, PACS2, HSPA4, DTX3L, SKA3, NOC2L, PARD6A, TAF15, ATXN7L3B, EPB41L5, SETD2, EML4, FAM117B, INPP5F, ORC2, CBX8, TRIM33, GBF1, TRIM25, KIAA1143, PPAN, HARS2, ACTA1, ARFIP1, FOXJ3, PAM, OSBPL7, RALBP1, DOCK6, SEC31A, MTA1, CCSER2, WWP2, ITGA5, DNTTIP2, MPDZ, SASH1, EPC2, RAB11A, XPO4, DTD1, WDR46, SSR3, ARID1A, PLEKHO2, FOXK2, PIEZO1, UBL7, SNTA1, C11orf96, TNS3, RASA1, GMIP, FBXO4, TUBA1C, TMF1, KIAA1671, KRABD3, HNRNPC, RFC1, IRAK2, RPS8, EVA1B, CDK16, NCBP3, OSBPL6, ARHGEF12, PAG1, SIK3, NOS1AP, ATRIP, RNPC3, FOSL1, TCEA1, DHX9, AKAP17A, ZBTB38, TBC1D25, MRGBP, MEPCE, AP3D1, ELF1, ILK, P4HB, CDC26, PYGM, ADAM19, TRIM3, EIF4B, ERCC5, VASP, AFAP1L1, SMTN, SSRP1, RSBN1, TEAD3, GPKOW, TMCC2, IGF2BP2, RING1, SH2D5, RILPL1, ACD, CALD1, ARL6IP4, SLC4A1AP, BCAR1, MAP1B, ANP32E, ADNP, GAB1, KIRREL1, SIN3A, NELFA, GPRC5C, ATP11C, PPP2R3A, EME1, TEDC2, EDF1, PPP2CA, VIRMA, CHLSN, H1-10, NDRG1, KMT2B, RBM7, NRP2, TTC4, BET1L, DTL, MAP1A, RERE, RIPK1, HIVEP2, PRICKLE3, PLEKHG3, ATP2B4

Column: elife-53003-supp5.xlsx-S5-Unnamed_1
Caption: Results of MudPIT experiment showing STRN4 interacting proteins
Genes (66): PSPC1, MINK1, DYNLL1, CCT5, SRF, NARS1, MOB4, ABTB3, STK26, STRN4, SLMAP, RANBP9, RAN, CTTNBP2NL, PCBP2, DCTN2, PPP2R1A, PAICS, PSMA3, ARPC4, GID8, ARF4, TKT, MAP4K4, RCN2, ENDOD1, CS, SH3BP4, STRN3, SRPRB, LIN7C, KLHL29, STRIP2, ATAD3B, CCT8, CTTNBP2, XRCC6, ACTR1A, ATP5MF, LIMS1, LGALS3BP, PPP2CA, AZGP1, CCT6A, MCM7, ALDOA, PPP2CB, DYNLL2, GLUD1, FGFR1OP2, SIKE1, ACOT13, SLC25A11, LSM2, STRIP1, CLTC, COPE, GPI, G3BP1, PGAM1, COPB2, WDR26, ATP5PD, PHB1, RRAS2, YWHAZ

Column: elife-53003-supp3.xlsx-S3-Unnamed_1
Caption: Results of the SILAC experiment representing MAP4K4 interacting proteins
Genes (585): HMGB2, P4HA2, MORC2, PPP1CB, AP2M1, PSPC1, STK38, ATP5PO, BASP1, PLOD3, CNTN5, SDHB, DBNL, UQCR10, CDC42, COTL1, RGS17, EEF2, LASP1, GSTP1, AP2S1, DCTN3, LRCH2, ATAD1, PALS1, H1-0, SRSF3, PPIB, CD44, HK1, XRCC5, XRCC6, RECQL5, CNBP, DDX1, PDIA4, EIF3E, SSRP1, SET, CLIC1, FSCN1, CDCP1, EEF1D, SNRPA, ANXA1, NME2, TOMM40, FHL2, MYO1B, UQCRC2, CYCS, EDIL3, STIP1, U2AF2, IST1, UBE2N, CYB5B, PRKAG2, PFDN2, PGK1, ACAT1, NEXN, STK24, RIOX1, DDX17, EIF3A, ARPC5, UCHL1, MSI2, HMGA1, APEX1, PSME3, RRAS2, ARPC3, MTCL3, RRBP1, ACTN4, RRAS, GPR17, CD151, QKI, SRRT, TRA2B, IPO7, STUB1, BEND3, GRWD1, NACA, CLINT1, VEPH1, NANP, FRYL, PURB, RGS11, CNOT7, SPECC1, PAWR, OXLD1, GRSF1, CKAP5, CD2AP, PLPP2, RCN1, VDAC1, UNC5B, GNAQ, HNRNPR, EIF3G, PRDX1, BAG2, RBM19, RREB1, AIFM1, LMNA, TMED9, ZFR, IKBIP, PRDX2, PHB2, HADHA, CTBP2, LAMP1, RBM10, SSBP1, TMOD3, PUF60, PDE4D, BUB3, PLOD1, TOMM7, CDKL2, PURA, HSPA9, NEGR1, SCEL, CSRP2, FLNB, PPP2R1A, PPM1B, SRRM2, CD59, PEBP1, CIRBP, BMP2K, APOA1, SAFB, ALYREF, CPSF2, SIKE1, PGAM5, BANF1, KIF11, ATP6V1F, CD47, MAP1B, RBMX, PCM1, ILF3, MINK1, LRRK2, MYH10, SNRPD2, SBSN, EIF3H, SPECC1L, RACK1, ANXA2, ELOB, SMU1, FXR2, FGF2, RALA, TPM3, VBP1, BCAS2, AP3D1, SPIN1, P4HA1, TCEA1, RPTOR, FAS, PA2G4, SIX5, PSME1, EPHA2, MTCH2, CDC37, DSG2, COPB2, SMC3, PABPC4, MYL6, CNN3, LARP1, UQCRH, VAPA, APOH, TWF1, MACF1, PTMA, HNRNPK, AP1M1, SRSF5, LDHB, RCN2, ANXA5, PLAUR, COX6C, PLPP3, HNRNPL, MTDH, HNRNPF, MYO1C, EEF1G, SEC62, PYM1, PARVA, PATL1, SF3A1, MVP, FRRS1, SF3B6, SPEG, ATP5PD, DLD, TOMM6, SEPTIN9, RP2, CTSA, PALM2AKAP2, RAB8A, XRN2, PAFAH1B1, HNRNPM, EIF3D, CPNE1, FLNC, ARCN1, DLG1, SPTBN1, HNRNPU, PRPF19, MSH5, MOV10, VASP, CNTRL, MEAK7, WDR82, MYOF, TOM1, S100A6, LCA5L, RTN4, NXF1, PHGDH, TPT1, TMX1, P3H1, MTX2, RAB3B, TRIM28, OR1B1, LMNB1, G6PD, H1-10, LSM7, TSPO, CAV1, ASPM, NONO, MIF, LMO7, RAI14, KLC1, EDF1, PRPS1, CCAR2, TIMM13, PPP1CA, TFG, CBX3, FSIP2, PARP1, ASPH, RBM14, DUT, P4HB, HNRNPC, ANXA6, RAN, DRG2, EIF3L, PSMD1, EIF3I, DDX6, SFPQ, RBM39, VDAC2, CTBP1, TOMM20, ABCD3, TUFM, FARP1, DDB1, LIMA1, FLNA, PARK7, CNN2, COPRS, TKT, TPM1, CCT6A, FNTA, KPNB1, SF3B3, PDIA6, KCTD5, TLN1, HSPB1, CKAP4, OTUD4, PNO1, ACTB, WDR1, PGAM1, MYH9, COX5B, SDHA, ARPC4, KHSRP, ANO10, PSME2, NCBP2, NUDC, PLEC, SLIRP, GNA11, SNRPD3, SKP1, DCD, CALR, UQCRC1, SVIL, COPA, MAP4, EPN1, UQCRB, FXR1, STRN4, TECR, PSMD3, PPIA, COG2, RIOK1, PPIH, CSDE1, DENR, VTA1, ADD1, PPP1R3A, MOB2, PCBP2, EPN2, RBBP4, DAD1, GNAI3, SRSF6, SCFD2, TAF15, PHAX, RPL14, WDR77, SLC14A1, TMOD4, RAB10, MYCBP, BCAP31, GANAB, MYL9, POTEJ, COPG1, SF3A3, CSPP1, ERH, AP2A2, PPM1G, LYAR, DDX5, ERP29, SOX3, NNMT, HYOU1, MTCH1, PPP1R12A, EIF3B, PEX6, PSMD7, GRID2, CRTC2, COX5A, CAPZB, DDX3X, RTCB, SF3B1, NOLC1, LDHA, FUBP3, NGLY1, LACTB, RCC2, ADRM1, TRAP1, GAR1, NCBP1, SNRPD1, TCEA3, KCTD2, PLOD2, SCN8A, ACAA1, EIF3M, DHX30, TJP2, LMNB2, TPM4, CNOT9, UPF1, TFRC, PRDX3, RRM1, PTX3, SDC4, PARP4, FN1, TRPA1, NMT1, EFHD2, LSM6, ANXA11, MYLK, UBA1, CALD1, SLMAP, SIPA1, PEX14, HMGA2, ZYX, DHX9, FAF2, TWF2, TPM2, DAB2, HNRNPD, PHB1, SEC13, RGS20, PCBP1, GNA12, EEF1B2, MAPK1, HSD17B10, CSRP1, SRSF4, ALDH18A1, UQCC1, NIPAL4, SELENOF, MOB4, ESYT1, GRN, C1QBP, FEN1, CUL3, PRMT1, STRN, PDCD6, USP9X, CAP1, MTX1, NBAS, IVNS1ABP, INF2, C6orf58, TIMM8B, MCM3, LSM2, DECR1, EIF2A, FUBP1, CSNK2B, SNX9, SRP14, FLII, DCTN2, PTBP1, RTN3, PRDX5, SPAG1, ERP44, RP1, CALU, VAPB, RPN1, STRN3, FOSL1, HADHB, NPM1, ZC3H3, NASP, KMT2A, PSMD2, ITPA, SND1, ACTN1, PDIA3, IPO5, PTS, TOMM22, GIPC1, SRSF9, VPS45, SRPRA, TGM2, VDAC3, NOP2, RTRAF, MFGE8, PIAS4, CRTAP, KANK2, NSUN2, PSMD6, AHSG, TXLNA, ADCY1, CNOT1, RAB7A, PLS1, LRP1, MCM2, SEPTIN7, ILF2, CHP1, G3BP1, CPAP, MTREX, SRSF7, PABPC1, SF3B4, AP2B1, COX8A, AP2A1, KTN1, XRCC1, ACLY, LARP4, DHX15, PAIP1, HMGB1, COPB1, COX7C, MATR3, ELAVL1, GNAI2, SRSF1, STRAP, GLIPR2, HIP1, PRDX6, SYK, STMN1, GNAS, G3BP2, RPN2, SCFD1, TOP1, PFDN5, FUS, HGS, NUP62, SF3B2, DDX21, MYO6, ARPC2, PSMD8
